Source: Rummagene, which extracts columns of genes from supplementary tables. Genes are given as human symbols even where the study used another organism, and not in the table's order.

Genes (6): BGLAP, CTNNB1, GAPDH, GSK3B, JAG1, SPP1
Column: JCMM-21-1159.nxml--Gene
Caption: to glyceraldehyde 3‐phosphate dehydrogenase (GAPDH), and relative gene expression levels were calculated using the **2**  Primer sequences for qRT‐PCRJAG1ALPRunx2OsterixOCNOPNGSK3BCTNNB1GAPDH

Paper: PMC5431140
